Gene lists read by software from the paper's tables and supplementary files (Rummagene). Names were converted to human gene symbols, whatever the organism studied; row order is not kept.

Genes (297): TSEN2, MTHFD1, NOP2, CEP83, RUMY1, MCM8, PLK1, COQ3, CBLN2, ESCO2, GAL, GALNT6, KIF4A, STEAP1B, NEFH, TUBA1C, DSCC1, NDC1, PPL, CLSPN, CDKN3, CCDC78, CLMN, HAGHL, MCM2, TEDC2, AWAT2, MAD2L1, ZNF296, CEP55, PDF, DNA2, ALG1L2, CDCA2, TEDC1, CKAP2L, BLM, NCAPG, UHRF1, NOLC1, SCARA3, PGM5, ARHGAP11B, SLC25A10, MCM4, PIGW, IQGAP3, TACC3, FCAR, NPM3, NME1, KIF20B, LYAR, PPAT, HMMR, TUBA4A, RGS4, ZNF488, KNSTRN, POC1A, CENPA, ARHGAP11A, AFAP1L2, TMEM100, LCTL, SUV39H1, IGFBP1, DEPDC1B, BHLHA15, CDCA8, RUMY2, PNO1, SFN, PRMT3, CIT, HTR1B, SNCB, SULT1B1, HSPD1, ARSJ, SNX10, CDC25A, FANCA, UCP2, ZWINT, OAS3, FAM216A, ANLN, CCNB2, TTF2, KIF22, TRAP1, CHAF1B, FANCD2, TPX2, IARS1, PLXNA4, CHTF18, BRI3BP, TUBB, SHCBP1, CCNA2, CENPI, PDCD2L, MSH5, DDX21, KIF11, RRM2, INSYN2B, POLE2, TIPIN, WDR62, ETV4, TTK, CLDN11, KIFC1, HELLS, NPW, ESPL1, NUF2, DHH, TAF4B, CENPK, STEAP2, MFSD2A, PSAT1, PKP2, TUBB4B, SPC24, PUS7, KIT, ZNF385D, MSTO1, PFAS, KIF18B, SLC19A1, NOP16, IPO4, CCDC15, CDCA3, PDSS1, BOP1, KIF23, CIP2A, PRSS12, PAK1IP1, STEAP1, BHLHE41, H2AC20, ITGB8, CXCL8, DHODH, TONSL, CDC20, SKA1, LHX4, NOC3L, RRP9, CENPE, SAPCD2, CCDC86, TRIM14, PMCH, DHRS11, SGO2, ZWILCH, VARS1, TRIP13, MNS1, PTGDR2, DEPDC1, PARPBP, FBXO43, NCAPH, CAD, ESX1, MRTO4, RGS2, PTX3, CDCA7, METTL1, G0S2, SLC38A5, EXOSC8, SLC25A19, HASPIN, URB2, UFSP1, DMC1, WDHD1, NEK2, KCNAB3, POLR3G, CCNB1, ZNF724, ERCC6L, TMEM145, RPF2, TROAP, ODC1, SKA3, CCDC150, AURKB, RECQL4, DNAH14, BRCA1, GINS4, ALDH1B1, TSR1, ANO4, KIF20A, POLR1G, PIMREG, GEMIN4, IL33R, GNB3, CCDC138, BUB1, HJURP, DKK1, SACK1D, DCLK1, LYPD6, RRP12, BCL2L10, SH2D5, CSF3, RAD51AP1, NEIL3, ADORA2B, LMNB1, GINS1, H2BC9, AUNIP, GABBR2, UTP20, MATK, RAD51, DBF4, AK4, MKI67, DDX11, TRAIP, UNC5A, CORO1A, NOL6, CEP78, CENPP, HPDL, PKMYT1, DLGAP5, GEMIN5, PTGER4, SPAG5, KIF18A, EBNA1BP2, FANCI, FARSB, ETV5, E2F8, WRAP53, BUB1B, CXCL12, CXCL1, KIF15, CPNE7, CSE1L, MCM10, SERPINB2, OIP5, POLD2, TUBA1B, EXO1, KHDRBS3, FANCB, LETM2, TMEM171, RAD18, SULT1E1, CHAC2, NDC80, PBK, CDC6, GTSE1, MELK, STK32B, HK2, RRS1, SLC16A6, KNL1, EXOSC2, PAICS, IFRD2, SPDL1, CCNA1, TCOF1, THOP1
Column: NIHMS1741428-supplement-Supplementary_Tables_1-10.xlsx-Supplementary_Table_2-Unnamed_4
Caption: versus B16-F1 sEVs, with a shared group of 56 proteins (Extended Data Fig. 1g, **Supplementary Table 1**)

Genes (1376): GPM6B, PPIA, CMBL, CTNNB1, SLC43A3, RAB5C, CSNK2B, LRBA, PPFIBP1, ACO1, QDPR, SLC4A2, CCAR1, CAPZA1, RPL8, PSMD3, ENO2, EVA1B, PCNA, PRPF19, GJA1, SLC30A1, PSMD4, DDOST, MDH2, FLNB, ARF3, DNM1L, OGDH, CSNK1G2, LAMTOR3, HGFAC, PPA1, MAP1B, BAIAP2, EHD2, MYH10, PLEKHB2, GDI2, PRKAR2B, SNX33, HEBP1, NPC1, TNFRSF10B, L1CAM, EDIL3, ACAT1, ABCC1, PSMB1, USP5, PABPC4, RPS15A, LMNA, PDHB, UBE2V2, SUCLG1, STK10, DHDH, SEMA7A, PSMD8, EIF5, G6PD, CAPN1, ITGB1, OGA, UGP2, DIP2B, NHERF1, HEXB, FMNL2, EIF3L, HNRNPM, SLC6A6, FSCN1, RBM3, RPL30, ATP5F1A, VPS29, MAT2B, ITM2C, PIP4P1, HACD3, UROD, DNAJC13, TXNDC5, CTPS2, NHERF2, ENO1, SKIC8, VAMP3, MCAM, FKBP5, TAGLN, ITCH, PCSK2, GSN, HSP90AA1, CKB, AK1, SRC, TSPAN4, UAP1, UBTD1, ACO2, ZRANB2, KARS1, FARSA, EFNB2, GNB1, RUVBL1, MAPK1, CEP55, ALDH1A1, VPS35L, PYGB, ROR1, PI4K2A, LDHB, DAAM2, NT5E, YWHAZ, ACTN1, SLC16A3, LZTFL1, USO1, DLG1, SMS, RDX, DCPS, RHBDF1, PDIA6, PITPNA, P2RX7, RPL3, ITGA3, ACTR2, SLC23A2, HYCC1, UBA2, NSF, MIF, BANF1, RPS12, PSMD1, VDAC1, SEC13, IGF2BP2, CDC37, SCAMP2, KIT, AHCY, ARF6, MYH9, PAICS, NAA15, PTGFRN, HIBADH, TMEM59, RAB7A, CLIC4, TNS3, EIF4A3, UCHL1, PPIB, EPCAM, KPNB1, ATP6V0A1, NECTIN3, SDC4, CPE, COPS4, IGSF1, ACTR3, GIPC1, RAB10, ALDH6A1, KRT2, ACADM, RPL23, ESD, LAP3, YWHAQ, USP7, BAG5, HSP90AB1, GNAO1, FGF2, GPRC5A, PPIH, EEF1A2, UBE2M, CCDC50, ATL3, RPL37A, ACTR1A, TARS1, PTPRM, LAMA4, ENAH, GLG1, TSPAN14, UCHL5, PA2G4, SRSF1, HADHB, EMILIN1, PSMC2, KPNA2, PAG1, BCKDHA, RAB13, ALDH9A1, CHMP3, SNAP23, RPLP1, KIRREL1, ALB, DCTN4, SLC3A2, PSMC5, NCAM1, S100A13, PPME1, DOCK10, RPL22, CLIC1, EPB41L3, ACAA1, FLG2, DAG1, RRM1, S100A10, SLC44A1, GRB2, ACADS, MFAP2, DNAJB1, RUVBL2, NTM, EEF2, DDB1, FZD7, PRMT5, GOLGA7, VANGL1, MDH1, RRAS, SRP14, TYRP1, RPL10, RP2, ANPEP, RAB9A, EXOC4, GLO1, GNAI1, FH, RPS11, TUBB8, DBN1, SERPINB6, RAB14, STX3, RHOG, CBR1, CCDC66, EEF1G, SGCD, NCKAP1, PURA, CAPZA2, PRDX4, LGALS3BP, PSMA4, ULBP3, SLC6A8, IST1, CHMP2B, BLVRB, PLSCR3, PABPC1, ENO3, NOTCH2, NHLRC2, ETFA, SEC22B, VAMP8, CTBP1, PTGES3, RAB22A, PGM1, CD99, RPL13A, BAIAP2L1, MYO1C, RPL19, CHMP5, CD2AP, HRNR, CACNA2D1, LIN7C, RPL11, STX4, PRPSAP2, UBA6, PSMA1, NDRG2, ABCF1, ABAT, PSMC6, MYO1B, S100A6, CHMP4A, COL6A1, ATP6V1D, GNPNAT1, RACGAP1, CCT6A, PDCD4, CAND1, ACAT2, SDC1, RAB2A, FLOT1, DNPEP, ARPC1B, SSB, NIBAN2, DDX1, NEFH, RPL21, GMPPB, DDX17, PELI2, VWA5A, CCT3, SERINC3, UGDH, RPL15, ACLY, BLVRA, VPS28, NPLOC4, ASNS, GNAI2, ATP9A, RHOA, SLC12A7, PHPT1, SCAMP3, MATR3, MICALL1, BSG, RAB4B, STIP1, GPR143, RAB18, CNDP2, SERINC1, CAD, RALB, IGF1R, MFAP4, SEC24D, OTUB1, LMAN1, IPO5, MARCKSL1, ENPP6, GPS1, RPL4, MICAL1, ARPC1A, CYRIB, PRNP, HADHA, WASL, RAB38, RPS14, DARS1, FERMT3, ILK, ILF2, SLC38A2, PPID, KTN1, ACADSB, PGM5, MPP1, LYN, AHCYL1, PRDX6, ADK, ALDH1A2, MAP2K1, MYO1D, PIP4K2B, SNX3, GNAI3, MVB12B, RAP1A, ATP8A1, RACK1, LMBRD1, CMPK1, MINK1, ITGB5, CHMP2A, SRRT, VAMP2, TGFBI, GNG12, AOX1, VAT1, UQCRC1, STXBP1, IQGAP1, PMEL, UBA3, GLOD4, CYSLTR2, INA, H1-5, CPNE1, H3C15, MYOF, ATP1A3, SOD1, EPM2AIP1, NARS1, GOLM1, BROX, GSTP1, BPHL, ATP6V1B2, DNM2, LRP1, DYNLL1, DYNC1I2, CFL1, SRP72, GJC1, RAN, IFITM3, GSTM2, CORO1C, GSTM3, PGD, COPS5, NEDD4, CALM1, DMBT1, VPS4A, HSPA8, FOLH1, STXBP3, PTPRG, ATXN2L, DSG1, CACYBP, ALDH2, ACSS3, ADD1, M6PR, STXBP2, RPL10A, PLAA, HSPA5, DCBLD2, TSN, OTUD7B, NPTN, SCRN1, CIT, KRT16, CSTB, OXCT1, RAB32, POFUT2, RPL6, FARP1, AAK1, SH3BP4, KRT5, LSAMP, DNAJC5, COPA, XPO1, HUWE1, TJP2, ANLN, P4HB, CHMP4B, TKT, HLA-B, GMPR2, ALDOC, APOE, SND1, ATP2B4, TBCA, ITGB3, XPNPEP1, FAP, HPRT1, CAPNS1, PCCB, NEDD4L, PFKM, SLC16A1, DIP2C, RPS3, B2M, COMT, VCL, HNRNPA3, SLC1A4, PFKL, CTSK, HNRNPA2B1, RGS20, CKMT1A, UPF1, CORO1A, PDCD6, MITD1, EVA1A, FARSB, ATP6V1H, ALCAM, RAB35, LAMP2, KPNA4, WDR1, CLTA, AVP, ADAM17, PSMD5, DNAJA2, TIMP3, CUTA, SORT1, CD9, GPM6A, AGRN, VTA1, PLAUR, CDC50A, PCBP2, EIF3F, UTRN, IDH1, IDH2, SERPINE2, BCKDHB, EZR, ALDH5A1, KRAS, PSMA2, PSMB5, COPG1, PTPRA, DRG2, IDH3A, RAB27A, AKR1A1, EIF4E, LAMTOR1, PSMD2, RPS6, CRYM, TTYH3, CPNE3, MYO5A, TUBA1C, ITGB8, OAT, MAGED2, EDNRB, CAPN5, A2M, PROCR, HLA-A, AP2A1, KRT1, SYNCRIP, ADSL, PPP2R1A, RAB5A, TKFC, VPS4B, TPP2, RAB34, SFRP1, HNRNPK, NEFM, LOXL2, PGM3, EML2, TAOK3, CALU, PAPSS1, SUCLA2, RAP1B, SIRPA, RPL9, CD82, TALDO1, TUBA4A, CANX, LYPLA1, LUM, ITM2B, CDH2, PLXNB2, COPB1, PSMC4, GMPS, PSMD11, SQSTM1, MFSD12, ABI1, IGSF8, WBP2, MELTF, GSPT1, SLC7A1, LGALS3, ATIC, LARS1, RAP1GDS1, PAFAH1B3, ESYT1, EXT1, RPL7A, PACSIN2, IGSF3, GALM, CAPZB, STAM2, GSTM5, VPS26A, GDI1, EEA1, AP2M1, PPP1CA, NPEPPS, SPTAN1, ATP1B3, TLN1, PMPCB, LRRC59, HSPA9, SRSF7, RHOC, SNRPD1, KCTD12, ZDHHC5, KATNAL2, TUBB4A, RPS10, PRPSAP1, HNRNPH1, IDI1, IGF2R, PEA15, JAM3, COPS8, RRBP1, NPEPL1, EHD4, HYOU1, STOM, RPLP2, GPC1, TIPRL, NAE1, LY6E, PTTG1IP, EIF3D, AGL, HLA-DPA1, PLS3, MAPK3, AP3D1, TNPO1, SLC12A2, PPP5C, EEF1B2, RAB8A, GNAQ, SRSF3, TYR, RAP2A, CAB39, STX7, TMED10, PRDX2, DNAJA4, NDUFS1, PEF1, SYP, SMURF2, BASP1, FREM2, TPM4, SORD, USP9X, SKP1, SCARB1, DYNC1I1, SPTBN1, UBASH3B, ACTG1, RPS20, HEG1, ARF1, RAB1A, STUB1, RNF149, PRSS23, LDHA, CUL3, PEPD, SCAMP1, EPHA2, VPS37B, HSP90B1, PFAS, AP1G1, PAPPA, PTK7, ACSL3, GBE1, DSG2, ENG, GPRC5B, TG, H4C1, PSMD6, PLD3, VASP, ADGRG6, LAMP1, ANO6, ITGA2, NDUFV1, SDCBP, TM9SF2, EEF1D, GNB2, ATP6V1A, FAT1, SUCLG2, GPX1, TXN, TPP1, CSPG4, PRKACB, PSMA3, ATRN, HLA-DRB1, SRP68, RTCB, CTSD, CEACAM1, SLC7A5, YBX1, PPP2R5E, CAPG, TRPV4, EPHX2, TUBB6, ANXA5, PGAM4, CAP1, SERPINA10, VPS25, COL6A2, CTNNA1, ROBO1, COL18A1, ENPP1, COPS2, ALDH1A3, DYNC1H1, TNC, RALA, CD59, IPO7, ELAPOR1, F10, TUBA1B, ANXA4, MCCC2, IVD, PITPNB, CLPP, SLC29A1, CUL4B, EPB41L1, CCT2, TPT1, ITGAV, UCHL3, NCS1, UBE2L3, CASK, MGRN1, CDH13, ZC3HAV1, NANS, PFN1, LIMS1, SYN1, BLMH, IARS1, STX12, EIF3I, SLC7A8, CYB5R3, HSPG2, KRT14, MAT2A, ADH5, RPS16, RPL27A, MAP4K4, EIF4A1, JCHAIN, CTNND1, LGI3, CTTN, SNTB2, FABP5, CLASP2, ASS1, YWHAB, ACSL4, DPYSL5, NAPRT, FGG, AMPD2, TUBB4B, CXADR, RPSA, SNRPD2, PRKAR1A, HNRNPU, NRP1, PPP2R5D, KIF1A, HLA-DPB1, RNMT, SYN2, CPM, RPL35A, ME2, TJP1, CHMP1A, CD47, SH3GL1, PLEC, RPN2, TOLLIP, ARHGDIA, GDF15, GLRX3, ANXA7, ARPC3, FBN1, AARS1, GNA13, ZYX, SF3A3, SNX2, SLC16A6, SERINC5, VPS45, GYPC, CD46, EIF6, CNN1, TAGLN2, HNRNPL, PXDN, SNAP25, YWHAG, RPN1, PGLS, TCP1, OSGEP, RAP2C, SVIP, GMPPA, CZIB, PSAT1, NDRG3, EIF3B, MME, EHD3, ARPC4, MARCKS, PGK1, KRT10, IL1RAP, HSPA1A, HSPA4, RABGGTA, CTHRC1, SLC20A1, CDC42, SNX9, UBA1, PFKP, S100B, PDXP, CPNE8, CCT5, ECM1, CPD, LAMB1, RPL28, MTHFD1, ALDH18A1, ARL8B, SYPL1, NRP2, SERPINH1, NEFL, PMM2, SRSF6, BTN2A1, THBS1, SNU13, ATP1B1, CCT4, TBC1D10A, PLP1, HGS, AP2B1, ITGA5, NGFR, RPS3A, TM9SF3, STAT1, FAM234A, PCSK1, GART, ACAA2, AP1M1, CSF2RA, MLANA, RPS7, PRDX1, CAPN2, YWHAH, CD81, SLC5A3, PPP1CC, PRMT1, PARK7, ISOC1, PSMB4, COL4A2, ARF4, ITGA4, RPL32, RBP4, EIF2A, DPYSL2, CD55, NAMPT, TMED7, PCCA, MFGE8, COL6A3, SLC1A5, RELL1, CSRP2, NAA50, DCTN2, DYNLL2, RPL18, GPI, TAOK1, SSR1, EPRS1, APPL1, HTRA1, GALE, PRKG2, CNP, PRPF8, SRI, ECE1, MAPRE1, CNRIP1, NAP1L1, KLC1, TSPAN6, YWHAE, COTL1, HSPD1, DCLK1, F11R, ANXA6, CMAS, MVP, PSMC3, HSPA4L, XPO7, PHGDH, ARCN1, SNRPD3, PFN2, HSPA2, MYLK, RAB6A, EIF3E, ADGRG1, DIP2A, SLC26A2, CD151, RNPEP, SLC4A7, MMP14, RBBP4, PDIA3, P2RX4, ATP6V1C1, RAB3C, EPB41L2, SYT5, DLAT, MDK, S100A1, RAP2B, RAB1B, PSMD13, ACOT7, SLC39A14, FN1, IMPDH2, GAPDH, PGM2, LGALS1, GSTO1, SYT1, TM9SF4, PCK2, FLNA, ICAM1, FTH1, GNAS, RPS25, NPM1, PDPR, RPL18A, RPS24, DSTN, HDHD2, CORO1B, TGOLN2, PTPRF, POFUT1, BPNT1, THOP1, TXNL1, HLA-C, AHNAK, PCBP1, ILF3, ATP1B2, CDK1, CPSF6, EHD1, PPP6C, DNAJC7, ALDH16A1, RPS4X, TNIK, LHFPL2, PGRMC1, ACADVL, ADAM9, CRIP2, LAMC1, FKBP1A, UEVLD, PSMA6, GNB4, AP2A2, TTYH2, TFG, PSME1, SRM, SSR4, GNB3, CHMP1B, PC, CD44, INCENP, CADPS, RARS1, PEBP1, NRAS, PSCA, ABCC4, KRT9, TRIP10, GNA11, PSME2, STRAP, CFL2, CD109, CDK5, CD63, RPL7, PVR, AP1B1, PYGL, RANBP1, PDIA4, PRELP, RPS8, OLA1, PDHA1, PREP, HNRNPUL2, COPS6, COPB2, RPL12, FASN, MOV10, COL12A1, CPOX, PCDHGC3, GMPR, ACP1, PTPRJ, EPHA3, PAFAH1B1, CC2D1B, COPS3, STAM, BGN, VPS35, RAB3A, STAMBP, ALDH3A2, PGM2L1, RBBP7, FERMT2, RAB5B, GPNMB, VAMP7, TFRC, SRP54, RNH1, SCARB2, NCSTN, PSMD12, HSPH1, KIF5B, RAB8B, SF3B1, PLXNC1, ITGA1, MTPN, PYCR3, LANCL1, PTPN23, TSPAN9, NQO1, ACTN4, MSN, PKM, SEC23A, VCAN, CADM1, YES1, TUBB, SLC2A1, PAFAH1B2, CCT7, ACTBL2, RPS9, GCAT, RPL14, CRYZ, PSMD7, NMT1, AP3M1, VARS1, NME1, AKR1B1, GANAB, RPL17, AIDA, RAB21, EIF4A2, SAE1, DYNC1LI2, AHCYL2, EMILIN2, SDC2, HIC2, SCAMP4, PTX3, CYFIP1, STK24, LSR, BUB3, PPP1CB, PRPS1, RPS18, HINT1, TCHH, CLDND1, DHX9, PACSIN3, SKIC2, TMED4, HNRNPD, VCP, SEC31A, MPZL1, TARDBP, F13A1, SLC7A11, AIMP2, GOT2, KIF23, PDK3, ATP6V0D1, PPP2R2A, WASF2, GET3, HSPB1, TOM1L1, ADAM10, RPL24, TST, S100A11, RPL5, GSTZ1, WDFY1, ANXA1, NAP1L4, LTA4H, SBDS, ATP2B1, FRAS1, VIM, FLOT2, OSTF1, HINT2, SDHA, PCMT1, SF3B3, ITGA6, RPS23, TOM1, TPI1, GOT1, ANXA11, SART3, EPHX1, DPP4, ALDOA, NUDC, PLAT, TENM3, TWF1, MYL6, RPL13, DLD, HLA-DRA, TRPV2, PGAM1, ATP6V1E1, CUL2, AKR7A2, GFPT1, AKAP12, CALR, SCLY, PDLIM1, SHMT2, LYPLA2, CORO7, USP14, CCT8, SLC5A6, ME1, MVB12A, GSK3B, RRAS2, MACROH2A1, ETFB, HSPA13, CSRP1, PTPRS, NUTF2, ARL3, TP53RK, PTPRN, NAPA, TWF2, RPS5, DNAJA1, PAK2, WARS1, PSMC1, TSPAN3, ABHD14B, PTPA, PDCD6IP, PICALM, ATP1A1, PHB2, ACTR1B, CS, TUBB3, HDAC1, ABCE1, SLC39A10, ARPC2, ATP5F1B, EML4, RPS2, SELENBP1, RTRAF, SRP9, LPP, LMAN2, PRKDC, GALK1, LDLR, APOB, ALDH7A1, MYO10, PI4KA, HTATSF1, LMCD1, OCA2, MAPRE2, SNTB1, TSG101, SCFD1, CTSB, TUBB2B, ORAI1, GCLC, GAP43, GSK3A, VAT1L, CD276, PLXNA1, TSPAN10, RPL23A, KHSRP, CLTC, DBI, SEC23B, SYNJ1, RTN4, SGCB, PSMA5, ANTXR1, SH3KBP1, BAG2, YKT6, CD36, ERBIN
Column: NIHMS1741428-supplement-Source_Data_Figure_3_Numericals.xlsx-Fig_3b-Gene_names

Genes (1432): ARPC3, PCNA, LARS1, KRT6A, FKBP1A, ARF6, SGCB, CHMP1A, HIC2, GPR143, GNPNAT1, VARS1, SERINC3, FOLH1, STK10, CPD, DNAJA4, NME2, NMT1, AOX1, HSPA8, PRPF8, EIF6, DDX17, PIP4P1, SQSTM1, RPL14, ACTR1B, SMURF2, MFAP2, TUBB2B, VPS25, TSG101, SBDS, NDUFV1, CD47, OGDH, SNRPD1, HLA-B, TP53RK, SCRN1, PSMC4, PDLIM1, LPP, RPL27A, CD81, PDCD4, MAT2A, CUL2, HLA-A, COPG1, STX3, XPO1, KPNA4, NSF, ATP6V1B2, PSMC3, MFAP4, KATNAL2, SYP, CALR, GANAB, COL6A3, PPP2CA, ITGB8, GSK3A, SLC12A7, RAB6A, CHMP4A, RBBP7, MDK, ME1, MFSD12, TSPAN9, RPL8, CD63, ANXA11, FREM2, TXNL1, H1-4, RPL23, SORD, NAP1L1, TMED10, PSCA, VPS26A, BANF1, RPL35A, GNB4, LYPLA1, CACNA2D1, RPL6, NPC1, BPHL, LGI3, RRAS2, YBX1, GMPPA, CLIC4, APOE, TARS1, HPCAL1, NME1, FKBP5, EFNB2, UPF1, OLA1, PCCA, CPOX, EHD2, KARS1, PGM5, TM9SF3, GDF15, RAN, SLC29A1, PSMC5, PSMD12, SNX33, OTUB1, ADK, RPL11, PTPRA, EIF4A2, ACADM, TUBA4A, EHD3, BASP1, WBP2, VPS4B, CPNE1, PAG1, VDAC1, IQGAP1, SLC7A5, AKR1A1, RTRAF, SCAMP3, ARF4, DDX3X, PSMD3, LMAN2, RAB13, HSPA6, POFUT1, PSMD8, KCTD12, HLA-DRB3, SEMA7A, SDC4, BAG2, H2AZ2, IMPDH2, ESYT1, RPS14, EVA1A, PAFAH1B2, MIF, EPHX2, SELENBP1, TBCA, LAP3, ADH5, TARDBP, ATP1B3, ACADSB, ZC3HAV1, DAG1, NRP1, GLUD1, TUBA1A, IVD, NPM1, TPP2, GPX1, EEF2, PTPN23, M6PR, PSMA2, COPA, CCT6A, CHMP4B, CSNK1G2, KIF23, MITD1, ADGRG6, SLC39A14, TUBB6, HGFAC, STAMBP, VAMP2, GFPT1, PGAM1, RANBP1, ZRANB2, SCAMP4, NPEPL1, ITM2C, CPNE3, HYCC1, RPL17, SUCLG2, RAB4B, ELAPOR1, CNDP2, RPL7, ACSS3, SF3B1, EEF1D, RAB21, PRKG2, GNB2, HSPA13, HNRNPA1, SNX9, S100A11, OGA, SYN2, RP2, AP3D1, STOM, GSPT1, RPL9, ARL8B, QDPR, ABI1, EPHA2, ITGAV, SRSF6, SLC39A10, HADHB, ENO2, MSN, COPB2, VAT1, RAP2C, PSMA5, RHOA, RPL22, RAP1A, ACADS, EPB41L2, SLC7A11, USP7, SLC4A7, MVB12B, PDCD6IP, TAOK1, TUBA1B, TNC, FGF2, SF3A3, LAMC1, ITGA5, SCAMP1, S100A10, CPM, PTX3, ACTG1, RPN1, VCL, DBN1, TSPAN3, GPRC5A, COL18A1, LGALS3BP, ILF2, PFKP, RAB27A, AHCYL1, EIF5A, GOLGA7, HSP90AA1, LGALS3, PPP5C, RPS24, RACGAP1, ITGA4, RBBP4, RNMT, DNAJA1, H3-3A, PCK2, GMPR, PRKAR2B, STAT1, UAP1, TMED7, SDCBP, TRPV2, NUTF2, TWF2, CKB, AGL, LMNA, LIN7C, PMPCB, GNB1, SLC6A6, COL6A1, AKR7A2, NHERF1, TPM4, CHMP2A, RARS1, ACTBL2, NAA50, FGG, SCRIB, PRSS23, IGLL5, WASL, MYL12A, PSMC6, DRG2, RPL4, TIMP3, RRAGA, HEG1, PSMD5, RPS20, CTSK, MTPN, PDK3, RAB32, VTA1, FLOT2, SCAMP2, SRP72, GMPS, HSPB1, PYGL, RBP4, ADAM10, FARSA, MELTF, ALDOC, EIF5, SSB, PAPPA, BTN2A1, FH, ALDH6A1, PRDX2, RPS4X, SRP54, GLOD4, SLC23A2, CHMP1B, INA, COPB1, PDIA3, CTNNA1, SRM, EPB41L1, EIF3E, ISOC1, MOB1A, NDRG3, TJP2, PSMD1, ZYX, LRBA, DHDH, HNRNPH1, ALDH1A2, LZTFL1, YES1, PGAM4, ATP5F1B, HLA-C, PRMT5, HYOU1, NRAS, EIF2S3, RGS20, PDCD6, RAB5C, GNA13, CD2AP, MYO1C, PSAT1, PAK2, PGM1, GCLC, PTTG1IP, GYPC, RPL7A, SERPINA10, DPP4, HTATSF1, SKIC2, BSG, COPS4, EIF4E, CZIB, COPS8, GET3, OXCT1, LDHB, DYNLL1, RAB8B, UBE2M, BUB3, G6PD, NEFL, PSMB1, SKIC8, HLA-DRB1, MICALL1, LMAN1, HLA-DPB1, IGSF3, PREP, KRAS, HNRNPA3, ITGA2, DARS1, BROX, ATP6V1C1, PDHA1, EDIL3, UROD, PTPRS, TPP1, ATL3, SLC7A1, DCLK1, CAPN5, LYN, HRNR, CTNND1, PELI2, ATP8A1, RPS8, PLXNB2, GSTM1, CLPP, EPRS1, MAPRE2, NPEPPS, RAB8A, HSP90B1, COTL1, SYNJ1, HLA-DPA1, DNM2, PIP4K2B, NHLRC2, PCMT1, RPL18A, TYR, HTRA1, ACTR3, CMBL, MARCKS, PTPRM, SLC6A8, CIT, UGDH, RAB22A, SH3KBP1, LSAMP, PSMA1, PPID, SNRPD3, CXADR, MFGE8, NCSTN, SLC7A8, CMAS, ASS1, PRELP, B2M, TOLLIP, GMPPB, NPLOC4, RPS7, RAB10, PXDN, GNAS, IDH1, AK1, OTUD7B, UQCRC1, CD82, CNP, INCENP, PRNP, PRKAR1A, USP9X, RPS12, ACTN4, EPHA3, GOLM1, TNFRSF10B, ENO1, HNRNPK, BAG5, EPM2AIP1, HSPA5, WDR1, CTHRC1, TAGLN, CAPNS1, YKT6, SIRPA, IGF2R, SSR4, CD109, PTPRN, RPL3, ADAM17, UCHL3, ACO1, CSNK2A3, ALDH7A1, ARHGDIA, PI4KA, CPSF6, YWHAQ, CAB39, POFUT2, ZDHHC5, WASF2, SCARB1, RAB5A, SLC20A1, SPTBN1, NT5E, RRM1, NCS1, KIT, STK24, NPTN, PCSK1, MAPK1, HSP90AB1, KRT16, CDK5, HINT2, DYNLL2, TUBB8, SNTB2, PPIB, SNX3, TNIK, PAICS, ABAT, SUCLG1, PSMB4, UBA52, CAD, SUCLA2, RRAGC, ERBIN, HNRNPD, CSPG4, TMED4, HGS, RAC1, ACAA1, LMCD1, CRYM, MYO5A, ATP1A1, NRP2, MACROH2A1, SLC5A6, CNN1, SVIP, LHFPL2, DNM1L, GALM, CSRP2, HEBP1, KRT9, ULBP3, SERINC5, SOD1, PA2G4, CEACAM1, PLD3, DNAJC5, ACAA2, ITGA1, ILK, CANX, GOT2, FLNB, ATP9A, SYPL1, CDC37, FLOT1, CC2D1B, ETFB, CUL4B, GPM6A, MAP1B, RABGGTA, GNAI2, RAB3C, PPP1CC, ACTA2, CTNNB1, PVR, IGSF1, PGD, AHCY, RAP1B, TYRP1, SNTB1, RPL37A, TJP1, PCBP2, VPS35, UBTD1, SDC1, PAFAH1B3, DDB1, MYO10, EEF1G, PRKDC, RTCB, APPL1, CAPZA1, SYN1, RAB1B, ECM1, EIF3B, PTPRF, ACSL4, PFN1, ARF1, RACK1, ATP6V0D1, PSMD11, LUM, MYO1B, GNAQ, EIF1AX, KIF5B, AP1G1, USP5, FERMT2, OAT, RTN4, CHMP3, TST, EIF4A3, EIF3F, TNS3, F11R, PABPC1, CD276, SCLY, BLVRA, SSR1, NAPA, HNRNPA2B1, AVP, PABPC4, UBA2, LRP1, GPS1, NQO1, VAT1L, PSMD6, COPS2, GLG1, FRAS1, MOV10, PRDX6, PLXNA1, CBR1, TUBA1C, STXBP3, PI4K2A, USO1, PPP1CB, EPHX1, DDX39B, SLC16A1, YWHAH, TLN1, RPL32, RNPEP, GPI, EDNRB, SERPINB6, SEC24D, RUVBL1, KRT2, TCP1, TKFC, CAPZB, SLC16A6, GSTO1, CDC50A, FSCN1, CLTA, TSPAN6, LRRC59, BCKDHB, KIRREL1, PSMA4, EVA1B, PPIH, SRSF1, VCAN, PLEC, UBE2L3, MICAL1, PLAT, HSPA9, RAP2B, DOCK10, H1-5, SRP68, GSTM3, PSMA6, MYO1E, XPNPEP1, CCDC50, PPFIBP1, S100A13, TFG, KIF1A, PEA15, AGRN, NCKAP1, PITPNB, UBA1, SLC3A2, HINT1, LIMS1, COPS5, HEXB, GSTM5, PTPRG, TAOK3, TXNDC5, EIF2A, GPC1, SAE1, SH3GL1, UGP2, CRIP2, RPL30, RPL10, UBA3, LY6E, ANXA1, CD46, PRPSAP2, ITM2B, SEC23B, EEA1, LAMA4, ENO3, NDRG2, DNPEP, SERPINE2, GNAI1, TUBB4A, PSME1, UBASH3B, CRYZ, CDK1, CORO1B, TG, PDIA6, MPZL1, PFKM, HUWE1, PRDX1, USP14, PPP2R2A, ENG, THOP1, FTH1, PSMD4, CCT2, TFRC, CRMP1, MAGED2, ALDH16A1, DPYSL3, WARS1, SART3, MYH10, DNAJC7, AP2A2, GART, FABP5, SYT1, SLC5A3, NOTCH2, LDHA, SLC26A2, SF3B3, CORO7, NEDD4L, PC, UBA6, RPL21, HSPA4L, EIF4A1, S100B, NGFR, TGOLN2, CTSB, CD9, AP3M1, DDOST, SRI, PEBP1, SRSF3, CSTB, MLANA, ANXA6, SMS, MGRN1, CSNK2B, MAP2K1, SERPINH1, RPS2, SLC1A4, STIP1, TKT, MMP14, ADGRG1, TUBB3, PSMC2, ANXA7, FBN1, AP1M1, SEC31A, CAND1, IPO7, CAPN1, CMPK1, TUBB, HSPA1A, PSMD13, NAA15, RUVBL2, ATP1B2, KLC1, TCHH, MCCC2, CTSD, PMM2, RPS27, ARF3, PDPR, VPS35L, KHSRP, MCAM, FARSB, ATP6V1E1, GJC1, FAM234A, ENPP6, ALDH1A3, TUBB4B, PPIA, PHGDH, VAMP3, STXBP2, PAPSS1, CFL2, KPNA2, S100A1, RAB14, H4C1, TWF1, DHX9, SRSF7, DSTN, PDXP, BAIAP2L1, ABHD14B, MPP1, UBE2N, EHD1, CLTC, PMEL, IGF2BP2, SERINC1, CD59, NAPRT, TXN, GSN, MAP4K4, H3C15, SDHA, EIF3I, CCDC66, PITPNA, VAMP8, GNAO1, ATXN2L, GDI1, RPS16, FAT1, UBE2D2, H2BC21, STAM, GPM6B, CTTN, AKAP12, DSG1, EIF3L, DBI, ST13, RPLP2, HNRNPM, ECE1, EMILIN1, CASK, SNAP25, ATP6V1A, RAP1GDS1, DYNC1I1, ETFA, EPCAM, ABCE1, FARP1, TTLL12, PLEKHB2, RDX, UCHL1, PGM3, LGALS1, ABCC1, CCT5, RPL23A, RPL13, RBM3, BGN, GAPDH, SH3BP4, VPS45, ADSL, PCSK2, HSPA2, RAB11B, SRRT, MARCKSL1, PEF1, HPRT1, DIP2A, PCDHGC3, TSPAN14, IARS1, PRPS1, CACYBP, GRB2, SYT5, RPS25, CCT8, RALA, COL6A2, VANGL1, RPL18, PCBP1, SEC13, ROR1, NECTIN3, RAP2A, FAP, SYNCRIP, PRDX4, RPS11, PGRMC1, MYL6, CDH13, VASP, PRPF19, MAPRE1, CYB5R3, ALDH18A1, ACLY, RPS3, NEFH, SNAP23, ITGB5, CD151, AP1B1, ITGB1, GDI2, GNA11, DPYSL2, SRC, ACADVL, TRIP10, GMPR2, AARS1, PHPT1, PPP2R1A, IDI1, SLC1A5, TPT1, RAB35, EML2, OCA2, PSMC1, RPS3A, CEP55, P2RX4, CALU, GNAI3, F10, PSMB5, SEC22B, CDH2, ATP6V1D, GIPC1, KPNB1, TNPO1, CCT7, STRAP, PGK1, ENPP1, SDC2, CLDND1, ACAT1, RAB5B, PGM2, HNRNPL, HSPG2, SLC4A2, FASN, ARCN1, IST1, SKP1, IGSF8, TIPRL, COL12A1, RPS6, RAB9A, VPS29, STAM2, CADPS, ICAM1, ACOT7, TM9SF2, CADM1, CSRP1, MDH2, RNF149, PICALM, RPS17, FZD7, RPL19, GCAT, LANCL1, ALDOA, RAB1A, VAMP7, ALCAM, F13A1, RPLP1, NTM, PLS3, PACSIN3, PSMD7, ANO6, KTN1, DNAJA2, IGF1R, HSPD1, TSPAN4, TAGLN2, SCARB2, ALDH2, CTBP1, RELL1, GLRX3, PAFAH1B1, STX7, THBS1, PLSCR3, SHMT2, GALE, ARPC1A, ITGB3, STX4, EHD4, GSTZ1, EPB41L3, ATP1A3, CSNK1A1, TOM1, DCTN4, EZR, ACTN1, AHCYL2, RAB3A, RHOG, SGCD, DLD, CD55, MATR3, ALDH9A1, OSTF1, PTGFRN, CKMT1A, GAP43, CORO1A, ASNS, XPO7, MYOF, BLMH, WDFY1, ANGPTL2, MVP, ALDH1A1, ACTR1A, NAP1L4, CDC42, DMBT1, YWHAB, YWHAZ, CFL1, SLC44A1, SNU13, TOM1L1, YWHAE, ATRN, ANXA4, TSPAN10, CSF2RA, VPS4A, TTYH3, KRT10, KRT1, GSK3B, PPP2R5E, AAK1, RPL28, AMPD2, TRPV4, BLVRB, ACO2, CCT4, MINK1, LOXL2, PTPRJ, PEPD, NANS, DLG1, ITGA6, PPP1CA, LAMP1, FERMT3, JAM3, EEF1A2, SNX2, PSME2, CLASP2, P4HB, GSTM2, ACSL3, AIMP2, JCHAIN, LYPLA2, VPS28, EIF3C, BPNT1, ATP6V1H, RHBDF1, YWHAG, IPO5, ALDH5A1, RAB18, TM9SF4, DAAM2, RRAS, MDH1, CALM1, DCPS, CNRIP1, ADAM9, PPME1, MTHFD1, IDH2, KRT5, RAB34, AKR1B1, AP2B1, RAB7A, MVB12A, CORO1C, CYRIB, TTYH2, ANLN, SLC2A3, AHNAK, ANPEP, GLO1, CCT3, GPNMB, BCKDHA, CYFIP1, PRKACB, IDH3A, ANXA5, DYNC1I2, GJA1, PLP1, CD44, LAMTOR3, RPS18, ATP5F1A, FN1, MYH9, KIF21A, CS, TPI1, CYSLTR2, ENAH, EML4, MYO1D, RPL13A, DCTN1, PTP4A2, DIP2B, GNB3, SLC25A6, ACAT2, CUL3, RPN2, PPA1, NARS1, HLA-DRA, DYNC1H1, NCAM1, PFAS, H2AC14, GALK1, DIP2C, PTGES3, ESD, COL4A2, MAT2B, CTPS2, TBC1D10A, ABCF1, EIF3A, PFN2, ADD1, ANXA2, L1CAM, RHOC, TENM3, SFRP1, IL1RAP, P2RX7, CPE, ATP6V0A1, HP, PSMA7, COMT, DCBLD2, CAPN2, PRMT1, CD99, PURA, ILF3, ABCC4, PFKL, FLG2, RRBP1, PGLS, ATP2B4, SLC16A3, HDHD2, GBE1, UBE2V2, DYNC1LI2, TGFBI, EMILIN2, STXBP1, MYLK, HACD3, PPP6C, KRT14, LAMTOR1, GOT1, PCCB, EEF1B2, RPS10, SNRPD2, VPS37B, RPS9, RALB, GNG12, VCP, CUTA, RPL12, PARK7, ATIC, RNH1, HSPH1, SPTAN1, PROCR, RPS26, RPLP0, HNRNPU, PGM2L1, DCTN2, SND1, TALDO1, ATP2B1, NEFM, SCFD1, HIBADH, FMNL2, ARPC2, MME, CHMP5, VIM, LTA4H, RPS15A, LAMP2, GSTP1, DNAJC13, AIDA, CAPG, PLXNC1, MAPK3, RPS5, FLNA, PPP2R5D, AP2M1, ITGA3, APOB, PHB2, CPNE8, BAIAP2, GPRC5B, PTPA, RAB2A, PLAA, SORT1, UEVLD, SLC30A1, IFITM3, STUB1, PDIA4, NAE1, HADHA, EIF3D, CAP1, RPSA, A2M, EXT1, HNRNPUL2, DSG2, UTRN, TMEM59, RPL15, S100A6, HDAC1, ARPC1B, OSGEP, ANTXR1, AP2A1, LAMB1, RPL10A, NIBAN2, CLIC1, ARL3, ALB, PYGB, CD36, DPYSL5, SEC23A, ACP1, LDLR, ROBO1, PLAUR, ATP1B1, SLC12A2, HSPA4, DDX1, NAMPT, NDUFS1, PTK7, SLC2A1, EXOC4, RPL24, RPL5, PRPSAP1, PACSIN2, COPS6, EEF1A1, NEDD4, NUDC, CAPZA2, ALDH3A2, MLEC, VWA5A, ME2, COPS3, DLAT, LSR, UCHL5, ACTR2, ARPC4, SLC38A2, SRP14, CCAR1, NHERF2, LMBRD1, PSMD2, RAB38, DNAJB1, ORAI1, SRP9, SLC43A3, CHMP2B, STX12, PSMA3, ITCH, RPS23, PKM, PDHB, TSN, PYCR3
Column: NIHMS1741428-supplement-Source_Data_Figure_3_Numericals.xlsx-Fig_3b-Gene_names_1

Paper: PMC8697753
